Paper: PMC10704754
Source: Rummagene, which extracts columns of genes from supplementary tables. Genes are given as human symbols even where the study used another organism, and not in the table's order.

Column: 12935_2023_Article_3158.nxml--Therapeutic_targets
Caption: studies applying scRNA-seq to identify novel treatment targets for immunotherapy are summarized in Table **2**  Summary of studies identifying new therapeutic targets for immunotherapy revealed by scRNA-seqCDK4/6MUC1-CSLC4A4CD70NKG7GITRBHLHE40CLEC2D/CD161CXCL13/CXCR5BRD1HIF-1αZNF683CCR8CD177MEOX1CCL5/SDC1S100A4TREM2APOESPP1PPT1Siglec-9IL-1β/IL-1R1HIF2Gal1CD36IL-6/IL-6RCXCL12/CXCR4CXCL8/CXCR2CD73GCN2CD39IGSF9
Genes (20): ZNF683 IGSF9 NT5E APOE EIF2AK4 TNFRSF18 BHLHE40 CD36 CD177 MEOX1 NKG7 PPT1 CD70 TREM2 CCR8 S100A4 SLC4A4 ENTPD1 BRD1 SPP1
